Paper: PMC12881369
Source: Rummagene, which extracts columns of genes from supplementary tables. Genes are given as human symbols even where the study used another organism, and not in the table's order.

Column: 42003_2025_9466_MOESM5_ESM.xlsx-matrix8_-_PGs-Unnamed_3
Genes (406): AARS1, AASDHPPT, ACAT2, ACLY, ACOT7, ACTN4, ADAR, AHCY, AIMP2, AKR1B1, ALDH18A1, ALDH1A1, ALDOA, ALYREF, AP3S1, APEH, APRT, ARFIP1, ARHGEF18, ATIC, AVEN, BCLAF1, BDP1, BPNT1, BRCC3, BRWD1, CACYBP, CAD, CALHM4, CALML5, CAPRIN1, CAPZB, CBS, CCDC9, CCT2, CCT3, CCT4, CCT5, CCT7, CCT8, CES4A, CFL1, CIRBP, CKB, CLIC1, CLTC, CMAS, CNDP2, COL1A1, COL1A2, COL5A2, COL6A1, COPA, COPB2, CORO1C, CSE1L, CSTA, CTPS1, CTSD, CUL1, CUL4B, DARS1, DCD, DDX1, DDX17, DDX21, DDX46, DDX5, DEF6, DHX15, DHX57, DHX9, DKC1, DNAJA2, DPYSL5, DRAP1, DSC1, DSG1, DYNC1H1, DYNC1I2, DYNC1LI1, ECPAS, EEF1G, EEF2, EFTUD2, EHMT2, EIF2S1, EIF2S2, EIF3A, EIF3B, EIF3D, EIF3E, EIF3F, EIF3H, EIF3I, EIF3L, EIF4A1, EIF4A3, EIF4B, EIF4H, EIF6, ELF2, ELOC, ENO1, ENSA, EPB41L2, EPRS1, ERH, ERP44, EVC2, EWSR1, EXOSC10, FABP5, FARSB, FASN, FAU, FBL, FBXL13, FEN1, FGFR3, FHL1, FKBP4, FUBP1, FUS, G3BP1, G3BP2, GAPDH, GAR1, GFPT1, GLS2, GOLGA4, GSTP1, H4C1, HCFC1, HDGF, HINT1, HMGA1, HMGB3, HMMR, HNRNPA0, HNRNPA2B1, HNRNPA3, HNRNPAB, HNRNPC, HNRNPD, HNRNPH1, HNRNPH3, HNRNPK, HNRNPL, HNRNPM, HNRNPR, HNRNPU, HNRNPUL1, HNRNPUL2, HPRT1, HSP90AA1, HSP90AB1, HSP90B1, HSPA5, HSPA6, HSPA8, HSPA9, HSPD1, HSPH1, HUWE1, IARS1, IDE, IDH3G, IFNK, IL4R, ILF2, ILF3, INO80E, INPP5J, IPO5, IPO9, IQGAP1, IRGQ, ITGA1, JUP, KHSRP, KIAA1671, KPNB1, KPRP, L3MBTL2, LARP1, LARS1, LDHB, LSM4, LUC7L2, LYZ, MCM2, MCM4, MCM5, MCM6, MCM7, MDH1, MDK, MKI67, MTA2, MTA3, MTHFD1, MUCL1, MYG1, NAA10, NAA15, NAA25, NANS, NCAPH, NCOA5, NLN, NOP56, NPM1, NSUN2, NTM, NUCLEOLIN, NUDC, NUDT21, PABPN1, PAICS, PARK7, PARP1, PCBP1, PCNA, PCNP, PDCD6IP, PGM3, PHGDH, PITPNB, PKM, PLG, PLS3, POLR2E, POLRMT, PPA1, PPAT, PPIA, PPM1B, PPP2R3C, PPP6R2, PRCC, PRDX1, PRDX2, PRDX3, PRDX6, PRKDC, PRMT1, PRMT3, PRMT5, PRPF19, PRPF8, PRRC2A, PRRC2C, PRSS56, PSMA6, PSMC2, PSMC3, PSMC4, PSMC5, PSMC6, PSMD12, PSMD13, PSMD2, PSMD3, PSME3, PTBP1, PTGR2, PTMA, PTPRF, PURB, QPCT, RACK1, RALY, RAN, RANBP1, RANGAP1, RARS1, RBM3, RCC2, RECQL, RNMT, RO60, RPL11, RPL12, RPL15, RPL17, RPL18, RPL23, RPL27, RPL27A, RPL30, RPL31, RPL5, RPL6, RPL7, RPL8, RPLP2, RPS11, RPS12, RPS15A, RPS18, RPS2, RPS20, RPS21, RPS28, RPS3, RPS3A, RPS6, RPS6KA4, RPSA, RRS1, RTCB, RTRAF, RUVBL1, RUVBL2, S100A10, SARNP, SCUBE2, SERBP1, SF3A1, SF3B1, SF3B2, SF3B3, SFPQ, SHH, SHROOM3, SLC45A1, SLC4A8, SLIT2, SLX9, SMARCE1, SMC2, SMC4, SND1, SNRNP200, SNRNP40, SNRNP70, SNRPA, SNRPD1, SNRPD3, SNRPF, SPATA7, SPIN1, SPTAN1, SPTBN2, SRI, SRPK1, SRRM1, SRRM2, SRRT, SRSF1, SRSF3, SRSF7, SRSF9, SSB, STRAP, STRBP, SUB1, SULT2A1, SUPT16H, SYNCRIP, TAF15, TAGLN2, TAP2, TARS1, TCP1, THRAP3, TLN1, TMA7, TNPO1, TOP1, TPM1, TPR, TRIM28, TRMT1, TSLIG3A, TSLIG3B, TTLL11, TUBA1C, TUBB, TXN, TXNDC5, UBA1, UBA3, UBAP2L, UBE2K, UBE2M, UCHL1, USP7, UTS2, VARS1, VAT1, VAV1, VCP, VPS35, WDR77, XRCC5, XRCC6, YARS1, YBX1, YBX3, YWHAE, ZFC3H1, ZFR, ZRANB2, ZSCAN22

Column: 42003_2025_9466_MOESM5_ESM.xlsx-matrix14_-_peptides-Unnamed_2
Genes (447): AARS1, AASDHPPT, ACAT2, ACLY, ACOT7, ACTN4, ADAR, AHCY, AIMP2, AKR1B1, ALDH18A1, ALDH1A1, ALDOA, ALYREF, AP3S1, APEH, API5, APRT, ARFIP1, ARHGEF18, ARMCX3, ATIC, AVEN, BCLAF1, BDP1, BPNT1, BRCC3, BRWD1, CACYBP, CAD, CALHM4, CALML5, CAND1, CAPRIN1, CAPZB, CBS, CCDC9, CCT2, CCT3, CCT4, CCT5, CCT6A, CCT7, CCT8, CDK1, CENPE, CES4A, CFL1, CIRBP, CKB, CLIC1, CLTC, CMAS, CNDP2, COL1A1, COL1A2, COL5A2, COL6A1, COPA, COPB2, CORO1C, CRYBG2, CSE1L, CSTA, CTPS1, CTSD, CUL1, CUL4B, DARS1, DCD, DDX1, DDX17, DDX21, DDX46, DDX5, DEF6, DHX15, DHX57, DHX9, DKC1, DNAJA2, DPYSL5, DRAP1, DSC1, DSG1, DYNC1H1, DYNC1I2, DYNC1LI1, ECPAS, EEF1G, EEF2, EFTUD2, EHMT2, EIF2S1, EIF2S2, EIF3A, EIF3B, EIF3D, EIF3E, EIF3F, EIF3H, EIF3I, EIF3L, EIF4A1, EIF4A3, EIF4B, EIF4H, EIF5A, EIF6, ELF2, ELOC, ENO1, ENSA, EPB41L2, EPRS1, ERH, ERP44, EVC2, EWSR1, EXOSC10, FABP5, FARSB, FASN, FAU, FBL, FBXL13, FEN1, FGFR3, FHL1, FKBP4, FUBP1, FUS, G3BP1, G3BP2, GAPDH, GAR1, GFPT1, GLS2, GOLGA4, GSTP1, H4C1, HCFC1, HDAC1, HDGF, HINT1, HMGA1, HMGB3, HMMR, HNRNPA0, HNRNPA1, HNRNPA2B1, HNRNPA3, HNRNPAB, HNRNPC, HNRNPD, HNRNPH1, HNRNPH3, HNRNPK, HNRNPL, HNRNPM, HNRNPR, HNRNPU, HNRNPUL1, HNRNPUL2, HPRT1, HSP90AA1, HSP90AB1, HSP90B1, HSPA5, HSPA8, HSPA9, HSPD1, HSPE1, HSPH1, HUWE1, IARS1, IDE, IDH3G, IFNK, IL4R, ILF2, ILF3, INO80E, INPP5J, IPO5, IPO9, IQGAP1, IRGQ, ITGA1, JUP, KHDRBS1, KHSRP, KIAA1671, KLC2, KPNB1, KPRP, L3MBTL2, LARP1, LARS1, LDHB, LGALS3BP, LSM4, LSM7, LUC7L2, LYZ, MCM2, MCM3, MCM4, MCM5, MCM6, MCM7, MDH1, MDK, MKI67, MTA2, MTA3, MTHFD1, MUCL1, MYG1, NAA10, NAA15, NAA25, NANS, NASP, NCAPH, NCOA5, NLN, NME1, NONO, NOP10, NOP56, NPM1, NSUN2, NTM, NUCLEOLIN, NUDC, NUDT21, OVCA2, PABPN1, PACSIN2, PAICS, PARK7, PARP1, PCBP1, PCNA, PCNP, PDCD6IP, PGM3, PHGDH, PITPNB, PKM, PLG, PLS3, PODN, POLR2E, POLRMT, PPA1, PPAT, PPIA, PPM1B, PPP2R1A, PPP2R3C, PPP6R2, PRCC, PRDX1, PRDX2, PRDX3, PRDX6, PRKDC, PRMT1, PRMT3, PRMT5, PRPF19, PRPF8, PRRC2A, PRRC2C, PRSS56, PSMA6, PSMC2, PSMC3, PSMC4, PSMC5, PSMC6, PSMD12, PSMD13, PSMD2, PSMD3, PSME3, PTBP1, PTGR2, PTMA, PTPRF, PURB, QPCT, RACK1, RALY, RAMAC, RAN, RANBP1, RANGAP1, RARS1, RBBP4, RBM3, RBM39, RBMX, RCC2, RECQL, RNMT, RO60, RPL11, RPL12, RPL15, RPL17, RPL18, RPL23, RPL27, RPL27A, RPL30, RPL31, RPL5, RPL6, RPL7, RPL8, RPLP2, RPS11, RPS12, RPS15A, RPS18, RPS2, RPS20, RPS21, RPS28, RPS3, RPS3A, RPS4X, RPS6, RPS6KA4, RPSA, RRS1, RTCB, RTRAF, RUVBL1, RUVBL2, S100A10, SARNP, SCUBE2, SERBP1, SF3A1, SF3B1, SF3B2, SF3B3, SF3B6, SFN, SFPQ, SHH, SHROOM3, SLC45A1, SLC4A8, SLIT2, SLX9, SMARCA5, SMARCE1, SMC2, SMC4, SND1, SNRNP200, SNRNP40, SNRNP70, SNRPA, SNRPD1, SNRPD3, SNRPF, SNX2, SPATA7, SPIN1, SPTAN1, SPTBN2, SRI, SRPK1, SRRM1, SRRM2, SRRT, SRSF1, SRSF3, SRSF6, SRSF7, SRSF9, SSB, SSRP1, STRAP, STRBP, SUB1, SUGT1, SULT2A1, SUPT16H, SYNCRIP, TAF15, TAGLN2, TAP2, TARS1, TAS2R1, TCP1, THRAP3, TLN1, TMA7, TNPO1, TOP1, TPD52L2, TPM1, TPR, TRA2A, TRIM28, TRMT1, TSLIG3A, TSLIG3B, TTLL11, TUBA1C, TUBB, TXN, TXNDC5, UBA1, UBA3, UBAP2L, UBE2K, UBE2M, UCHL1, USP7, UTP20, UTS2, VARS1, VAT1, VAV1, VCP, VIM, VPS35, WDR77, XPO1, XRCC5, XRCC6, YARS1, YBX1, YBX3, YWHAE, ZFC3H1, ZFR, ZRANB2, ZSCAN22

Column: 42003_2025_9466_MOESM5_ESM.xlsx-matrix21_-_reprocess-Unnamed_3
Genes (18): AFP, ALB, COL1A1, COL1A2, COL6A1, EVC2, FBLN1, HBA1, HSP90AA1, ITIH1, MDK, PLG, PRSS56, SCUBE2, SHH, SPTAN1, TAGLN2, THBS1

Column: 42003_2025_9466_MOESM5_ESM.xlsx-matrix26_-_peptides_reproc-Unnamed_2
Genes (498): A2M, AARS1, AASDHPPT, ACAT2, ACLY, ACOT7, ACTG1, ACTN4, ADAR, AFP, AHCY, AHSG, AIMP2, AKR1B1, ALB, ALDH18A1, ALDH1A1, ALDOA, ALYREF, AP2B1, AP3S1, APEH, APRT, ARF1, ARFIP1, ARHGEF18, ASCC3, ATAD3C, ATIC, AVEN, BCLAF1, BDP1, BPNT1, BRCC3, BRWD1, C3, C4B, CACYBP, CAD, CALHM4, CALML3, CALML5, CAND1, CAPRIN1, CAPZB, CBS, CCDC9, CCT2, CCT3, CCT4, CCT5, CCT6A, CCT7, CCT8, CES4A, CFL1, CIRBP, CKB, CLIC1, CLTC, CMAS, CNDP2, COL1A1, COL1A2, COL6A1, COPA, COPB2, CORO1C, CSE1L, CSTA, CTPS1, CTSD, CUL1, CUL4B, DARS1, DCD, DDX1, DDX17, DDX21, DDX39A, DDX46, DDX5, DEF6, DHX15, DHX57, DHX9, DKC1, DNAH12, DNAJA2, DPYSL5, DRAP1, DSC1, DSG1, DYNC1H1, DYNC1I2, DYNC1LI1, ECPAS, EEF1A1, EEF1G, EEF2, EFTUD2, EIF1AX, EIF2S1, EIF2S2, EIF2S3B, EIF3A, EIF3B, EIF3C, EIF3D, EIF3E, EIF3F, EIF3H, EIF3I, EIF3L, EIF4A1, EIF4A3, EIF4B, EIF4H, EIF5A, EIF6, ELF2, ELOC, ENO1, ENSA, EPB41L2, EPRS1, ERH, ERP44, EVC2, EWSR1, EXOSC10, FABP5, FARSB, FASN, FAU, FBL, FBLN1, FBXL13, FEN1, FGFR3, FHL1, FUBP1, FUS, FXR1, G3BP1, G3BP2, GAPDH, GAR1, GC, GFPT1, GLS2, GLUD2, GSN, GSPT1, GSTP1, H1-2, H2AC14, H2AZ2, H2BC13, H2BC26, H3-7, H4C1, HBA1, HCFC1, HDAC1, HDGF, HINT1, HMGA1, HMGB3, HMMR, HNRNPA0, HNRNPA1, HNRNPA2B1, HNRNPA3, HNRNPAB, HNRNPC, HNRNPD, HNRNPH1, HNRNPH3, HNRNPK, HNRNPL, HNRNPM, HNRNPR, HNRNPU, HNRNPUL1, HNRNPUL2, HPRT1, HRNR, HSP90AA1, HSP90AB1, HSP90B1, HSPA1A, HSPA5, HSPA6, HSPA8, HSPA9, HSPD1, HSPH1, HUWE1, IARS1, IDE, IDH3G, IFNK, IL4R, ILF2, ILF3, INO80E, INPP5J, IPO5, IPO9, IQGAP1, IRGQ, ITGA1, ITIH1, ITIH2, ITIH3, JUP, KHDRBS1, KHSRP, KIAA1671, KLC2, KPNB1, KPRP, KRT1, KRT10, KRT14, KRT16, KRT2, KRT5, KRT6A, KRT6C, KRT8, KRT9, L3MBTL2, LARP1, LARS1, LDHB, LSM4, LTF, LUC7L2, LYZ, MCM2, MCM4, MCM5, MCM6, MCM7, MDH1, MDK, METTL2A, MKI67, MOB1A, MTA1, MTA2, MTA3, MTHFD1, MUCL1, MYG1, MYH7, NAA10, NAA15, NAA25, NANS, NASP, NCAPH, NCOA5, NLN, NME1, NONO, NOP10, NOP56, NPM1, NSUN2, NTM, NTN3, NUCLEOLIN, NUDC, NUDT21, PABPC1, PABPN1, PAICS, PARK7, PARP1, PCBP1, PCNA, PCNP, PDCD6IP, PFN1, PGAM2, PGK2, PGM3, PHGDH, PITPNB, PKM, PLG, PLS3, POLR2E, POLRMT, PPA1, PPAT, PPIA, PPM1B, PPP2R1A, PPP2R3C, PPP6R2, PRCC, PRDX1, PRDX2, PRDX3, PRDX6, PRKDC, PRMT1, PRMT3, PRMT5, PRPF19, PRPF8, PRRC2A, PRRC2C, PRSS56, PSMA6, PSMA7, PSMC2, PSMC3, PSMC4, PSMC5, PSMC6, PSMD12, PSMD13, PSMD2, PSMD3, PSME3, PTBP1, PTGR2, PTMA, PTPRF, PURB, QPCT, RAB10, RAB5B, RACK1, RALY, RAMAC, RAN, RANBP1, RANGAP1, RARS1, RBBP4, RBM3, RBM39, RBMX, RCC2, RECQL, RHOG, RNMT, RO60, RPL10L, RPL11, RPL12, RPL15, RPL17, RPL18, RPL23, RPL26L1, RPL27, RPL27A, RPL30, RPL31, RPL5, RPL6, RPL7, RPL8, RPLP2, RPS11, RPS12, RPS15A, RPS18, RPS2, RPS20, RPS21, RPS28, RPS3, RPS3A, RPS4X, RPS6, RPS6KA4, RPSA, RRS1, RTCB, RTRAF, RUVBL1, RUVBL2, S100A10, SARNP, SCUBE2, SERBP1, SF3A1, SF3B1, SF3B2, SF3B3, SFN, SFPQ, SHH, SHROOM3, SLC45A1, SLC4A8, SLIT2, SLX9, SMARCA5, SMARCE1, SMC2, SMC4, SND1, SNRNP200, SNRNP40, SNRNP70, SNRPA, SNRPD1, SNRPD3, SNRPF, SNRPG, SNRPN, SPATA7, SPIN1, SPTAN1, SPTBN2, SRI, SRPK1, SRRM1, SRRM2, SRRT, SRSF1, SRSF2, SRSF3, SRSF5, SRSF7, SRSF9, SSB, STAM2, STRAP, STRBP, SUB1, SULT2A1, SUPT16H, SYNCRIP, TAF15, TAGLN2, TAP2, TARS1, TCP1, TF, THBS1, THRAP3, TLN1, TMA7, TNPO1, TOP1, TPM1, TPM2, TPR, TRA2A, TRIM28, TRMT1, TSLIG3A, TSLIG3B, TTLL11, TUBA1A, TUBA1C, TUBB, TUBB4A, TXN, TXNDC5, UBA1, UBA3, UBA52, UBAP2L, UBE2K, UBE2M, UBE2N, UBE2V2, UCHL1, UTS2, VARS1, VAT1, VAV1, VCP, VIM, VPS35, WDR77, WTAP, XRCC5, XRCC6, YARS1, YBX1, YBX3, YWHAE, ZFC3H1, ZFR, ZRANB2, ZSCAN22
